Paper: PMC3581823
Source: Rummagene, which extracts columns of genes from supplementary tables. Genes are given as human symbols even where the study used another organism, and not in the table's order.

Column: v1.xml-Table_5-Cancer_Testes_Gene
Genes (34): MLANA, CTAG2, MAGEB3, GAGE1, SPANXN3, MAGEB4, B2M, SPANXA1, MAGEA2, CT55, MAGEA1, MAGEC1, BAGE, MAGEA12, GAGE4, MAGEA10, MAGEA9, SYS1, SSX3, SSX2, MAGEB2, GAPDH, MAGEC2, MAGEB1, CSAG2, MAGEA4, MAGEB5, MAGEA3, TSPY1, HPRT1, SAGE1, MAGEA11, SSX1, MAGEB6

Column: v1.xml-Table_6-Transcript
Genes (12): MAGEA11, MAGEA8, MAGEA1, MAGEA3, MAGEA4, MAGEA2B, MAGEA6, MAGEA9B, MAGEA12, MAGEA2, MAGEA10, MAGEA9
